Source: Rummagene, which extracts columns of genes from supplementary tables. Genes are given as human symbols even where the study used another organism, and not in the table's order.

Genes (243): MON2, TNFRSF21, ETV3, ARID2, FAM199X, MFSD6, ETNK1, ARHGEF12, KDM3B, DNAJA4, ZNF776, DDI2, NARS1, SCP2, MCCC2, ABCD3, ZNF708, GPATCH8, EP300, THUMPD1, TMC7, RALGPS1, ZNF627, TRAK1, PGM2, LNX2, RAB15, SAMD12, ANKRD17, UBXN4, ZNF552, RBBP4, GOLGB1, ARID1A, MAP4K3, IREB2, RBL2, MTMR4, TSPAN14, ACER2, PLEKHA6, TAF4, RBM47, LPCAT3, ZBTB33, VPS13A, TMBIM6, SLC35A3, PDIK1L, LRBA, DHX15, PLEKHG1, HACD3, ARFIP1, ABHD17C, ZNF440, PROSER1, SERINC5, ZNF652, MAP7, SLC67A2, KLF5, ILDR1, SF3B1, ATP8B1, CDC42SE1, SGPL1, CAPN7, TMF1, CHD6, PIGN, ZNF792, MCCC1, DDX17, GAREM1, EIF2AK3, UBE4A, DCAF7, PTPRF, AP1AR, MYO6, CD2AP, METAP1, SLC22A5, LCOR, BIRC6, MED23, SNX14, CXADR, EPS8, ZNF217, RFFL, SNX4, VPS35, PAFAH2, RAB11A, LYPLA1, SMARCC2, GPD2, MANSC1, MECOM, ZDHHC21, NDFIP2, GMCL1, GALNT1, TRIM33, ANKRA2, PLS1, MSI2, KLHL24, CAT, TAX1BP1, ABHD17B, ERMP1, RNASEL, ELF1, RUNDC1, OXR1, LEMD3, ADAM10, NAALADL2, ZFC3H1, ZNF561, SLK, ARFGEF1, PLEKHA1, SH3YL1, PCMTD1, NHLRC3, FAM117B, RNF128, MBTD1, NEK4, RELCH, FOXA1, ERBB3, FBXL14, TOM1L1, ZBTB44, PTK2, DNAJC14, ZNF124, HEATR5B, RAI1, PRRC1, USP46, OSBPL2, VPS4B, SORL1, GOLM2, EPN3, SPRED2, ZDHHC13, ADNP, FNBP1L, REL, TOP2B, SLC44A3, STK24, DPP8, KIAA0232, PRDM10, ARHGAP32, WDFY3, BCKDHB, SPPL2A, SLTM, SMARCAD1, DCUN1D1, PKN2, TMTC4, STAU2, PLEKHA7, ZNF664, ZMYM2, CLCN3, ZFYVE16, INAVA, SYNRG, UFL1, RASEF, PGBD2, CPNE3, SPG11, ZDHHC23, ATP7A, MYSM1, ACVR2A, USF3, BECN1, SLC37A1, ARHGAP12, ZDHHC3, NF1, TBC1D8B, USP3, NFXL1, NT5C2, GK5, CD46, SLC38A1, ZNF518A, CCNG2, ERBIN, SLC39A6, CLINT1, APAF1, SLC24A1, ZNF33A, EFCAB14, PHF8, PCMTD2, SMG1, USP8, CORO2A, STXBP3, LMTK2, CTR9, BTBD8, CCNT2, OCLN, TMTC2, GTF2I, HSD17B4, CEPT1, CHP1, PEX1, LRATD2, BPTF, SMARCC1, TM9SF2, RCN2, AFTPH, SP1, ARFGEF3, FAM219B, REV1, PUM2, PARP4, FANCL, EPB41, PSD3, POC1B
Column: 12894_2026_2046_MOESM2_ESM.docx-0-ZDHHC20

Genes (242): SCARF2, PRRX2, STK32A, SNCG, IRAK2, SNAI1, EVPL, MOCOS, CDH26, FAM20A, OSCAR, ABCC5, MPPED2, NRIP1, HAS3, RAP1GAP, ANXA9, PLA2G4A, SLC52A3, IL20RA, TAGLN, LAMA5, BMP3, TMBIM1, CD70, DAPP1, FGFR3, DOP1B, C9orf152, MT1G, FERMT1, SLAIN1, CYP3A5, UGT1A6, PPL, OVOL1, IFITM3, CAMSAP3, UST, SOD3, PAQR8, ASPH, MARVELD3, SCNN1G, OSBP2, HOXB3, TRERF1, MANEAL, FAM3D, SLC43A3, ALDH1L1, CNGA1, TGFBR3, SDC1, OVOL2, RASSF7, CCDC14, INA, ST6GALNAC1, ADGRF4, HMGCS2, CLDN4, ST3GAL4, PROM2, DEGS2, CPXM1, LY75, SYTL1, SPHK1, BCAT2, MUC20, UNC5B, EIF3L, SMAD6, GSDMB, ZDHHC2, HID1, S100P, VAV3, CYTH4, AIF1, CYP4F22, FPR1, MAGI1, OXGR1, CLEC11A, CYP4F11, LY96, ALAS1, PLPP2, ELOVL6, C6orf132, DHRS3, UPK2, IGFBP6, ENTPD5, ICA1, CRACR2B, MACC1, TMEM51, LAG3, TUSC3, RCN3, ATP2C2, BTG2, TMPRSS2, DAP, F11R, BTC, ARHGEF19, PIK3R1, ATP1B1, RBBP8NL, ZNF185, KCNQ1, LST1, TYROBP, GLIPR2, FZD5, MGST1, NECTIN4, CLDN7, PRRG4, BICDL2, CNTN3, CAB39L, MT1A, CD14, APOE, MSX2, CORO6, RHOU, TINAGL1, HOXD1, EPHA1, ELF5, WNT7B, ESRP1, MINDY1, FSTL3, ENPP4, ASAP2, HS3ST1, ITGA5, ZNF175, LRP4, DSG2, ACSF2, PRR15L, TMEM123, TIMP1, VIM, GATA3, SYT17, CTSH, MYOF, MAPK6, TMEM184A, PTPRK, ZNF439, CAPS, CD209, C1orf162, ADGRG6, ADGRV1, C1QA, SH3GLB2, IL32, FARP1, PLEKHH3, LIMS2, ATP10B, TMPRSS4, RRAD, SACK1H, AP1M2, EHD3, CAMK2N1, COL6A1, KANK1, COX7A1, PCOLCE, GATA2, CRACDL, SEMA4B, BTBD16, APCDD1L, SCNN1B, DDAH1, ALKAL1, GRB7, SLC44A2, TGFB1I1, SPTSSB, GGT5, GALNT12, DAPK1, EPCAM, IFT140, CEBPA, FOLR2, ATP1A4, DGAT2, CCL8, HK3, AEBP1, COPZ2, RPS6KA6, ARSD, RAMP1, IRS1, CRYAB, PDLIM7, ABCC3, SOX4, MYCL, SEMA3F, LIPE, CRB3, RASSF4, MYO1G, SIGLEC15, HOXA6, SLC29A3, HOXB4, CMTM8, LIPH, RAB3IP, DLG5, PTK6, MYL9, DOCK8, CAPN13, COL6A2, EPS8L3, CD248, IFNLR1, PSCA, SLC15A1, ZNF711, LRATD1, MPP1
Column: 12894_2026_2046_MOESM2_ESM.docx-0-ZNF770

Genes (243): CCNL1, ZBTB41, ABAT, PXYLP1, ACOX1, SLC27A2, PLCE1, MAPK13, FAAH2, ZNF551, AKAP9, ZNF384, TFB2M, TMCO4, DENND2D, HLTF, ANK3, E2F8, FCHO2, PLEKHH1, UGT1A1, TBC1D8, SH3BGRL2, PIK3C2B, BRD10, ZNF28, TRIM68, FRY, RNF44, SH3RF1, LLGL2, HPS3, PDXDC1, HMG20A, LONRF1, SLC2A10, HOMER1, ZKSCAN1, HBP1, MAN1A2, ELAPOR2, GGT6, CD164, SRPK2, ASAH1, HHAT, THAP10, SATB1, GRHL1, TMEM62, FAM174B, ZNF33B, GOLPH3L, CMTM4, ABHD15, ZNF680, UBE2E1, HECTD1, CCSER1, WDR6, SRC, EMP3, RHBDL2, LIMCH1, MPZL2, NFAT5, DTX4, GNL3, ADCY6, NFE2L2, ADD3, PTPRU, KIDINS220, ALDH5A1, SKAP2, WSB2, SIDT1, TSPAN6, TIGD2, CEACAM1, INTS2, ZNF700, CNNM4, LYPD6, NPAS2, UBQLN2, SYTL2, NIPAL3, CDS1, CAVIN3, CYP4B1, COPG2, SESTD1, BHLHE41, TJP3, CIPC, ZNF107, CYB5A, PATJ, GRHL2, CDC50B, KTN1, ANO6, PGAP1, MYO5B, PEX13, GALNT7, B3GNT3, NCOA3, KIAA1217, VSIG2, PRXL2A, TRMT61B, CHMP4C, ELF3, ACVR1B, TP53INP1, MT2A, SYTL4, PRRC2C, ENTPD4, NUFIP2, ZNF292, TOB1, VPS36, ZNF195, ACAP2, DENND4C, PATZ1, CNOT1, MEX3C, TRAPPC8, M6PR, TSPAN12, TC2N, TRIM2, TBX3, TBC1D14, PLEKHA5, TAOK1, SSH3, FAM221A, ZNF823, PNISR, RERE, ZNF140, ZNF222, SNRPD3, CASP6, RASSF6, XPC, POF1B, NEDD4L, SMIM14, GRHL3, TSTD2, TUFT1, POLR2A, MBNL3, DENND11, MARS2, AGL, ZNF319, CMTR2, CMTM6, GPR160, TMC4, CHD7, BRPF3, LGR4, NMD3, FARP2, TWF1, ZNF91, MAP3K5, ZMYND8, RAB11FIP4, ACBD5, PCCA, GOLGA4, TMEM154, SRSF11, MAOA, NCKAP1, ABHD2, THEM6, DOP1A, CCDC85B, ARHGAP27, B3GALNT1, DOCK9, ELF4, TBC1D9, POLR2B, ZNF816, RALGAPA2, ATP11B, HOMEZ, ATXN7L3B, NIPAL1, ACADM, ZNF430, IKZF2, PTPN13, MYLIP, KDM3A, PREPL, CCDC186, MAN2A2, BTBD3, ATP2B1, MPP7, MYH14, EIF4G2, ZNF443, LUC7L3, NNMT, ADGRF1, ARGLU1, SH2D4A, ZNF254, FBXO34, BCAS1, DCAF12, ZNF436, BTAF1, FUCA1, DDR1, RAPGEFL1, TMEM245, C2orf15, ZNF704, DNM2, ISOC1, ADGRG1, KBTBD7, ANKEF1, PRKCI, SLC39A11, DPY19L4, ARL6IP1, CCNG1, KDM5B
Column: 12894_2026_2046_MOESM2_ESM.docx-0-LMBRD1

Genes (240): CD38, NCKAP1L, GAL, CCN2, THY1, MXRA8, SCNN1A, CMKLR1, IRAG2, CLDN23, CLMP, PDLIM4, C5AR1, CAPN9, MMRN2, UCHL1, TCF7L1, ID1, APOL4, GAS1, OAS3, CNN1, STMN3, AHNAK2, HOXB5, C1QTNF1, SCPEP1, WSCD2, FAAH, FAP, CHI3L2, IL27RA, TEAD4, PTPRR, PLEKHA4, CCN1, GBP3, ADAMTS4, C1QB, SYTL5, CLDN5, CD24, KCNMB1, NCF2, CYP4F8, PDPN, MELTF, CAMK1D, PLXNB3, MSC, TMEM97, CAPN8, IL6, TMEM158, ECM1, NSG1, GNLY, ADAMTS2, LAD1, SERPING1, COL16A1, PLA2G2F, CRTAC1, ENPP5, TGFBI, PDLIM3, NEK6, REEP6, SLC37A2, RNASE6, KRT8, PTX3, UBE2E2, PPP1R3C, HSD17B2, TNC, ST3GAL1, DES, DQX1, DACT3, CSF3, SFRP2, PCP4L1, CHP2, SEMA6A, MS4A4A, B3GNT5, CCL13, NPTXR, RGS2, MEDAG, FUT3, TNFAIP6, IFITM1, SHROOM1, LMCD1, OLFML3, DKK4, CCL21, PERP, TRIM31, ANKRD65, KLF15, EMX2, MS4A6A, FSTL4, AXL, COL18A1, OLFML2B, FCGR2A, FKBP10, IL7R, HOXA13, ZNF626, PLEK, CHRDL2, CXCL2, ERP27, IRF8, PPP1R14A, SLC7A4, DPT, SAA1, BGN, RBP1, CTLA4, PRRX1, VGLL1, DUOX1, GPR183, FERMT3, DUOXA1, HAVCR2, C1R, SMC4, CSF1R, PPP1R9A, HOXB6, C1QC, ISLR, CHST15, SPTLC3, BSPRY, SSC5D, EHD2, C5orf46, PBX1, ACTC1, CSPG4, CCL2, ATF7IP2, ST3GAL5, GDPD2, HAPLN3, P2RX1, SHH, ZNF737, KRTCAP3, HCK, ACTG2, LTB, IGSF9, GOLT1A, GZMB, CYP24A1, SPI1, NET1, PTPRM, PIK3CD, RRAS, CTSE, CRYBG2, CAV1, CPA4, CDC25B, JPH2, DOK2, COL5A3, CYTIP, DEGS1, PRSS22, UPK1B, TENT5B, ARL14, CERCAM, EMILIN1, CD163, KANK4, VWA5A, ROR2, ITGB6, RUNX3, KRT80, BHMT, PHGR1, TGFB3, CST7, PYROXD2, IFITM2, CTHRC1, BCL2A1, ERN2, G0S2, ITGB2, SIGLEC10, PLA2G10, SLC7A7, CLCA4, CCL19, MFAP5, RHPN2, SLC4A11, RASAL3, KCNK1, VSIG4, RIPPLY3, TP63, TMEM47, TWIST1, FKBP5, FLRT3, PCOLCE2, MLPH, ANPEP, COL1A1, RARRES2, PTGS1, SP6, CD86, ERICH5, EFEMP1, CDA, ZG16B, FCRLB, TXNIP, ERLN, RENBP, COL5A1, HOXB7, SLA
Column: 12894_2026_2046_MOESM2_ESM.docx-0-LY86

Genes (242): GSTA1, SLC9A1, ABCC4, CLIC6, PPM1H, SPRR3, PIK3IP1, CAPN5, SOX15, CAVIN1, VSIG10, RIPK4, PLEKHO1, GPD1L, TM7SF3, CD9, SLC23A2, RCBTB1, PARVB, LPCAT4, S100A9, BATF3, SASH1, RALBP1, KRT16, ZSCAN16, VGLL4, SLC14A1, USP33, RAB11FIP1, FRK, SPINT2, ACOT11, IDH1, CDH1, EIF3A, SPRR1B, SEMA3C, SLC44A4, FOXQ1, MT1M, CXCL1, DYRK2, SMG8, MT1X, ENTPD3, WEE1, CXCL9, KLK6, SEMA5A, TP53BP1, MANEA, ARFGEF2, DHRS13, HES1, PGCKA1, DYNC1LI2, CNKSR1, GLTP, AKAP11, ITPRIPL2, RASA1, PEX11A, PKIA, ITCH, PHLPP1, POGK, PARD6B, FUT9, ANXA4, C1orf116, FAM13A, MFAP3L, MINDY2, FRAT2, STYK1, RAB3IL1, B4GALT4, TMEM45B, FOXJ1, FAM3B, GPRC5C, CDC42BPG, FAM13B, PARD6G, ESRP2, RAB27B, NIPSNAP1, TOX3, CYP4F12, SNX31, SLITRK6, BAIAP2L1, CARMIL1, TMEM63A, USP34, MMEL1, ZNF211, FAT1, CERS2, SHANK2, SCCPDH, ZNF253, PLA2G4F, PPARG, SC5D, PALM3, LARGE1, CRH, COBLL1, LRRC1, TAF2, PAN2, FMO5, CP, NUDT21, HCST, ACSL5, SYPL1, PAK6, LYPD6B, RSRP1, STAG1, PLXNB1, SHROOM2, SINHCAF, ST14, TIAM1, PPFIBP2, TSPAN4, NR1D2, ARHGEF16, C3orf52, CYP2J2, SMAD3, FAM234B, EPB41L4B, GFPT2, ACP6, NUDT12, GPX2, UBL3, CBR4, NHS, IGSF3, NKTR, NR2C2, MAL2, C1orf54, DIPK2A, TFF1, C1orf210, TPM2, LANCL1, FZD6, SLC9A2, SERINC2, SLC45A3, RAF1, TSPAN13, GCLC, MKRN2OS, KIF13B, BMPR2, G3BP2, FZD3, PRKCD, TUBB6, ABCA5, MRTFB, SLC25A36, ARHGEF10L, SMARCA2, MID1, CARD11, ANKS1A, FDFT1, HOOK1, MGST2, PRSS16, FA2H, FBP1, CROT, EPB41L1, ABO, SELENOM, TIA1, ACTL6A, PCTP, LGALS1, PPM1L, CPD, ENTPD7, EHF, KDF1, ALDH4A1, KIAA1671, COL3A1, KAT2B, NTN4, MYO5C, PRXL2B, IDO1, SPOPL, FXYD3, ZNF468, AFF4, VIPR1, MEGF9, IFI27, TGOLN2, PCDH1, MBD6, PLEKHG6, CMYA5, RARG, STX3, VMO1, SPINT1, LPIN3, GRAMD1C, RADX, LRP5, SRMS, PRMT6, GYPC, ABLIM1, ZNF43, KLHDC7A, CGN, ZFHX3, CEMIP2, TNFAIP2, PRR15, LILRB3, USP53, HS6ST2, ANKRD50, TRAF4, FGFBP1, RAB25, USO1
Column: 12894_2026_2046_MOESM2_ESM.docx-0-VWA8

Genes (242): GDPD3, SERPINF1, SPON2, DEPTOR, SACK1E, PLN, TMEM125, TGM2, SULF1, S100A10, SLC2A1, CPXM2, TNFRSF18, SGCA, KCNJ15, SUGCT, COL8A2, KRT14, DSG3, SCIN, CEL, FOSL1, SPINK1, SULF2, RGS1, ERBB2, RNASE1, GZMA, CEACAM6, SLC16A1, TH, LYPD3, MST1R, SASH3, PTGDS, KRT6B, FDCSP, ZNF750, AOAH, KIT, LGALS4, GJB6, F3, SLC2A3, LSR, WDR72, HTRA3, CXCL10, PI3, ACSL1, TSPAN1, FPR3, SBSN, PCP4, ID4, ALOX5AP, DHRS2, UGT1A8, SERPINB5, ESM1, CILP, ASPN, FABP6, PLCD3, PIGR, CXCL17, SERPINA1, GDF15, PDGFRB, NKG7, PI16, CBLC, CCL5, BAMBI, ITGB4, FHL1, MAOB, CALD1, BNC1, MYADM, SFRP4, PLTP, AQP3, GSTM2, DCN, INPP4B, PADI3, PM20D1, KRT20, MMP11, RASL12, FST, ITGA2, KRT6C, GAS6, GJB4, PTHLH, ADA, PKDCC, CCL11, SLC9A4, GZMH, KRTDAP, CCDC80, CRISP3, COL5A2, UPK3A, KCNN4, ACTA2, SYNM, PRSS21, SUSD4, TNNC1, VILL, FCER1G, TRPV2, COMP, TRIM29, MNDA, EPHB6, CD37, CD79A, CPVL, KLK7, MGP, TLE2, TIPE3, ASS1, CD53, RPS4Y1, EDARADD, UPK1A, SERPINE2, FBLN2, QPCT, PMP22, UGT1A10, POSTN, GPR68, GPRC5A, APOC1, HOXB8, FLNA, SCUBE2, MARCO, COL6A3, RAB17, DUOX2, HSPB6, GEM, SERPINB7, ZBED2, WNT5A, MSRB3, LMOD1, TFF2, RBPMS2, P3H3, SRPX, ACKR1, ARSI, MSN, SELPLG, HSPB7, CYBB, SLC30A2, ADH1C, KRTAP5-9, SRGN, GBP5, JUP, TSPAN8, CXCL12, STAB1, CEACAM5, CD52, COL1A2, CXCL13, RHBG, ALDH2, S100A8, TBX2, SIRPA, ALDH3B2, PTGIS, CLDN1, S100A7, FBXO27, C3AR1, IRF6, CAPNS2, KLK5, CASQ1, MMP9, NCCRP1, CD109, SPRR2E, IL20RB, EYA2, TYMP, RPL39L, FXYD4, CCDC9B, BMP7, WAS, PRR36, CEACAM7, SBK1, AKR1C3, IGFBP3, MYH11, SFRP1, IL1RN, KRT19, TMEM176A, EPHX3, TMEM163, C1S, SYT8, SOX21, EEF1A2, CCN5, FLNC, NDRG2, KRT13, S100A7A, BIN1, ERV3-1, SPRR2A, CASQ2, CCL18, MRGPRF, FN1, BPIFB1, IFI6, CTSG, KRT7, GREM1, CRISPLD2, MMP3, TIMP2, CXCL11
Column: 12894_2026_2046_MOESM2_ESM.docx-0-ANXA10

Genes (457): SLC23A2, ZNF124, IL20RB, COL1A2, ADAMTS4, MSRB3, KRTDAP, SHANK2, MMEL1, MFAP5, SOX21, FPR1, MGP, EMX2, SCARF2, LY96, GAS6, ATP1A4, HS6ST2, PHGR1, SIGLEC15, PTPRM, TENT5B, COX7A1, FAM3D, SERINC2, RPS6KA6, KLHDC7A, EPS8L3, ITGA5, RBP1, CHRDL2, PLN, ALDH1L1, ANKRA2, HSD17B2, PLEKHA4, PRRX1, ZNF175, HOXB4, SYTL1, COPZ2, DEGS2, S100A7, UCHL1, MRGPRF, PLEKHA7, COMP, TYMP, RALGPS1, LARGE1, NNMT, P3H3, ECM1, COL5A2, CNTN3, DOCK9, LCOR, PDLIM7, BHLHE41, TNFAIP2, ENTPD3, SPINK1, STMN3, TGFB1I1, SRPX, GAS1, APCDD1L, GDPD2, ST3GAL5, ARL14, EHD3, PCOLCE2, PRRX2, CHMP4C, STK32A, CTSH, HAS3, SFRP2, AHNAK2, SFRP4, ISLR, ARHGEF10L, DES, CCL2, TNFAIP6, CLMP, LY75, HTRA3, ZNF708, ROR2, ATF7IP2, PLCD3, CNKSR1, CAPN8, S100A8, UGT1A1, TMPRSS4, APOL4, FXYD3, ACSL5, GFPT2, BTBD16, ASPN, MFAP3L, FGFBP1, TWIST1, HSPB7, KRT6C, GPRC5C, OLFML2B, PHF8, ZNF195, SERINC5, TBX2, LMCD1, MGST2, SERPINE2, CASQ1, EHF, LUC7L3, PDLIM3, FLNA, CDC25B, FAM3B, ARFGEF3, SH3YL1, CRYAB, CASQ2, TXNIP, CCDC14, DGAT2, PRR15, RGS2, DACT3, MYH11, GOLT1A, ACTA2, EMP3, DTX4, CMTM8, ARSD, ZNF816, UBE2E2, SAMD12, TNC, USP3, PATZ1, AXL, CAV1, NEK6, ATP8B1, FAM13A, MYADM, PAQR8, HES1, PKIA, PPP1R3C, SLC29A3, ADAMTS2, SH3GLB2, IGFBP3, TMC7, SULF2, ZBED2, ABCC3, CCN2, CD248, FKBP5, ACTG2, RHBG, EFEMP1, DCN, STAG1, FSTL3, CXCL12, PTHLH, ZNF561, PTGIS, COL6A2, ACTC1, SPON2, PTPRR, KLF15, EHD2, SLC2A3, LGALS1, RBPMS2, VIM, SLAIN1, FOSL1, DSG3, ZNF222, LYPD3, SYT17, TPM2, HOXB5, SHH, SLC16A1, ADA, CAPN13, GEM, PTX3, PYROXD2, MMP11, ZNF440, S100A9, CROT, BCAS1, TSPAN8, TIA1, MPP1, PARVB, COL6A3, LIMCH1, RSRP1, CAVIN1, COL3A1, LGALS4, CEACAM6, TIMP2, S100A10, RAB3IL1, CCNG2, TMC4, MLPH, MSC, B3GALNT1, NCOA3, SERPINB7, KRT14, FAAH, DHRS2, VWA8, PPP1R9A, TMEM51, CYP3A5, CD163, FAM20A, FAAH2, SYNRG, PRXL2A, FAM117B, TSPAN4, PIK3IP1, ACSL1, CPVL, FAP, ERN2, ESRP2, MSN, CYP4F12, COL1A1, C5orf46, CAPN9, MAP3K5, BGN, F3, MPPED2, PGCKA1, ZNF750, SIDT1, COL6A1, DENND2D, HOXB6, PIK3C2B, MT1X, SPHK1, KANK4, ZNF823, KRT16, MKRN2OS, RPS4Y1, MEDAG, TUBB6, SPRR2A, WSCD2, FRY, SIRPA, SYNM, TCF7L1, ID4, ARSI, CAT, KRTAP5-9, MT1A, GLIPR2, PLEKHA6, NAALADL2, SYTL2, ACAP2, NHS, FN1, CHST15, SPRR1B, COL8A2, ARGLU1, PLPP2, RCN3, COL16A1, ASAP2, MAOA, FABP6, KLK5, JUP, GSDMB, SLITRK6, TOX3, FBP1, HOXB8, CAPN5, FKBP10, SNAI1, ADGRF1, HS3ST1, TRAK1, MECOM, THY1, PPL, IFITM3, KCNJ15, KCNQ1, FOXA1, PLXNB1, GREM1, HSPB6, PRKCD, ZNF253, SUGCT, TLE2, GPR68, CDA, KLK6, SCNN1G, COL18A1, PPFIBP2, PLA2G2F, SERPINF1, HMGCS2, CRISPLD2, SPRR2E, COL5A3, BHMT, DHRS3, FBLN2, PI3, PLTP, CCN1, SPRR3, ST3GAL4, PARP4, SOD3, RAB17, CSPG4, TGFB3, CARD11, KRT6B, MXRA8, SELENOM, CRTAC1, TBC1D9, GATA2, PMP22, ABAT, CLDN5, ZSCAN16, CBR4, CLEC11A, CERCAM, DOCK8, AEBP1, FLNC, CCNT2, SSC5D, DOP1B, TMEM158, SSH3, SLC7A4, RASL12, CPA4, CTSE, WNT7B, DIPK2A, CCL11, PDGFRB, IFI6, CCDC80, CLIC6, IL20RA, PLA2G10, IL27RA, AQP3, ID1, SFRP1, IFITM2, ZDHHC21, TSPAN14, ACP6, SLC45A3, CD109, RRAD, HOXB3, TIPE3, S100A7A, DEGS1, ZNF737, EPHB6, C1S, SULF1, CTHRC1, PLEKHH1, NPAS2, GPR160, PCP4, CALD1, TBX3, EMILIN1, COL5A1, MMP9, SLC44A4, TRIM2, ERLN, KLK7, ABCC4, TGFBI, ANXA10, FAM13B, CNN1, CPXM1, TP53INP1, MT2A, RASA1, FHL1, TRIM31, ZNF443, CRYBG2, CAVIN3, TAGLN, SORL1, CPXM2, SMAD6, TMCO4, TEAD4, SLC22A5, PNISR, SRMS, FOXQ1, CORO6, SBSN, PCOLCE, SATB1, CILP, HOMEZ, POSTN, MST1R, TMEM163, ZNF552
Column: 12894_2026_2046_MOESM4_ESM.docx-0-id

Paper: PMC12882559
